Source: Rummagene, which extracts columns of genes from supplementary tables. Genes are given as human symbols even where the study used another organism, and not in the table's order.

Genes (8): EN1, FOXJ2, IKZF2, SATB1, SLC2A4RG, SOX14, ZNF521, ZNF564
Column: JO2021-1370451.nxml--Id
Caption: the coefficients of each TF in the prognostic model by multivariate Cox regression analysis (**Table 1**)  Eight TF-related genes identified by multivariate Cox regression analysisSATB1ZNF564SOX14EN1IKZF2SLC2A4RGFOXJ2ZNF521

Paper: PMC8727167
